Source: Rummagene, which extracts columns of genes from supplementary tables. Genes are given as human symbols even where the study used another organism, and not in the table's order.

Genes (5): PYCARD, CASP1, NLRP3, IL18, IL1B
Column: 41698_2021_154_MOESM1_ESM.docx-0-Inflammasome_components
Caption: < 0.05; **P < 0.01; ***P < 0.001; ****P < 0.0001 (see Supplementary Table **S1**)  Supplementary Table S1

Paper: PMC7940484
